Gene lists read by software from the paper's tables and supplementary files (Rummagene). Names were converted to human gene symbols, whatever the organism studied; row order is not kept.

Genes (1118): ABCF2, ABHD2, ABI3BP, ABL1, ABRAXAS1, ACER2, ACSL3, ACSS1, ACSS2, ADAMTS10, ADAMTS17, ADAMTSL3, ADAMTSL4, ADARB2, ADD3, ADGRG1, ADI1, ADPRHL1, ADRB1, ADSL, AEBP1, AFF3, AGPAT5, AHNAK, AKAP12, AKAP19, AKT1, AKT3, ALCAM, ALDH3A2, ALDOA, AMER3, AMOTL1, ANGPT1, ANK3, ANKFN1, ANKFY1, ANKRD33, ANKRD36, ANKRD44, ANP32A, ANP32B, ANTXR1, ANXA1, ANXA2R, AOPEP, AP1S2, AP4B1, APBB2, APLNR, APLP2, APOBEC3G, APOO, AR, ARAF, ARAP2, ARHGAP24, ARHGAP31, ARHGAP32, ARHGAP5, ARHGEF10L, ARHGEF28, ARHGEF40, ARHGEF7, ARL2BP, ARL3, ARPC5L, ARRDC4, ARSD, ASAH2B, ASAP1, ASXL1, ATAD1, ATAD2, ATAD2B, ATF3, ATG12, ATMIN, ATP2C2, ATP5F1B, ATP5F1C, ATP5F1E, ATP6AP2, ATP6V1B1, ATP6V1C1, ATP6V1H, ATP9B, ATRNL1, B3GAT2, BACH2, BARD1, BATF3, BAZ2B, BBX, BCAT1, BCL2L11, BCL9L, BDH1, BIRC2, BMP2, BOLA3, BRCA1, BRCC3, BTBD7, BTG3, C18orf21, C18orf54, C19orf12, C1GALT1, C1orf198, C1orf56, C22orf39, C2CD3, C4orf33, CABP1, CACNA1D, CACNB2, CACNG4, CADM2, CADPS, CALD1, CAMK1D, CAMKK2, CAMSAP2, CAPN1, CAPRIN1, CASK, CASKIN1, CAVIN1, CBLB, CBX5, CCDC122, CCDC190, CCDC57, CCDC80, CCDC82, CCDC88A, CCDC88B, CCDC92, CCK, CCSER2, CD109, CD274, CD4, CD44, CD58, CDC123, CDC14B, CDC20, CDC34, CDC42EP3, CDH11, CDH4, CDK19, CDK5RAP2, CDKN3, CDNF, CENPO, CEP128, CEP162, CEP164, CEP57L1, CEP78, CEPT1, CFAP210, CFAP418, CFAP68, CFAP91, CFP, CHD6, CHEK1, CHM, CHPT1, CIART, CILP2, CISD1, CKAP4, CLEC14A, CLIC2, CLTA, CLU, CMIP, CMTM8, CNIH4, CNNM2, CNOT6, CNPY3, CNR1, COA7, COA8, COG6, COL14A1, COL21A1, COL4A5, COP1, COPS8, COX5A, COX6A1, COX7B, COX7C, COXFA4, CP, CPEB4, CPT1C, CPXM2, CRACDL, CREBL2, CRIM1, CRIPT, CRTAP, CSPG5, CTDP1, CTF1, CTHRC1, CTNNB1, CTTNBP2NL, CTU2, CXXC5, CXorf38, CYB5B, CYCS, CYLD, CYP26B1, CYTL1, DAZAP1, DCAF6, DCAF7, DCAF8, DCLK1, DDR2, DDRGK1, DDX17, DDX3Y, DDX49, DDX51, DENND1B, DENND2C, DENND5A, DFFA, DGAT1, DIAPH2, DICER1, DIO2, DIPK2B, DIXDC1, DLC1, DLG5, DLGAP1, DLGAP2, DLL3, DLX6, DMRT2, DNAJA2, DNAJC2, DNAJC7, DNALI1, DNM1L, DOCK1, DOCK10, DOCK6, DOCK9, DOK4, DPF3, DPH2, DPYSL4, DSC2, DUSP10, DYNC1LI1, DYNC1LI2, DYRK1A, ECM1, EDEM3, EDN1, EEF1A1, EEIG1, EFCAB13, EGF, EGR3, EHD3, EHD4, EIF1AX, EIF1AY, EIF2S3, EIF3E, EIF6, ELF2, ELK4, EMC1, EMC7, EMP1, ENAH, ENG, ENPEP, ENPP7, EPHA4, ERAP1, ERN1, ERO1B, ETFBKMT, ETV1, ETV5, EXOSC2, EXOSC4, EXPH5, EXT1, EYA3, FAABTP, FAIM2, FAM117A, FAM135A, FAM162A, FAM185A, FAM193A, FANCB, FANCE, FAR1, FARP2, FBF1, FBXL4, FBXO3, FCHO2, FGF1, FGL1, FILIP1L, FIZ1, FKBP7, FLG2, FLNC, FLOT1, FLT1, FMNL3, FNBP1, FOSL1, FOXK2, FRA10AC1, FRYL, FTSJ1, FUBP1, FYN, FZD5, G3BP1, GAB1, GABRA4, GABRB2, GABRR3, GADD45GIP1, GALNT14, GALNT15, GALNT2, GALNT3, GALNT9, GARIN1A, GARRE1, GATAD1, GBA2, GBP6, GCLM, GEM, GFPT2, GGA3, GGNBP2, GGTA1, GGTLC1, GHITM, GINS4, GLCCI1, GLIPR2, GLIS3, GLRB, GLRX3, GMFB, GNRH1, GOLIM4, GPSM3, GRM5, GRPEL1, GRWD1, GTF2F2, GTF2H1, GUCA1B, GUCY1B1, GXYLT1, H2BC21, H2BC9, H6PD, HAO2, HAP1, HAUS5, HDGFL3, HDLBP, HDX, HEMK1, HEXA, HEYL, HIGD1A, HINT1, HIPK2, HMGB2, HMGXB4, HNRNPA1, HNRNPH3, HNRNPLL, HNRNPM, HOPX, HRH1, HS6ST2, HSD17B11, HSD17B12, HSF2, HSPA14, HSPA9, HSPB8, HTR2A, HTR5A, HYCC1, IARS1, ID3, IDUA, IFNGR1, IGIP, IGSF1, IKZF5, IL11, IL17RA, IL18BP, INMT, INSYN1, INTS14, INTS6, INTS7, IPO9, IQGAP3, IRAG2, IRAK1, IRF2BP2, ISCA1, IST1, ITGA2, ITPKB, IWS1, JAG2, JAK3, JAM3, JAML, JHY, JUN, KAT6A, KAT6B, KATNAL1, KBTBD4, KCNIP4, KCNK12, KDM4A, KDM5C, KDM5D, KDM6A, KGD4, KIAA1958, KIF13B, KIF17, KIF18A, KIF6, KIRREL1, KIZ, KLF12, KLF13, KLF16, KLHDC1, KLHL22, KLHL32, KLHL7, KLK2, KLK7, KMT2C, KPNA1, KPNB1, KRTAP4-2, KSR1, L2HGDH, LACTB, LAMP1, LANCL2, LEFTY1, LEMD2, LILRA1, LLGL1, LNX1, LOC100288966, LPCAT3, LRATD1, LRP6, LRRC14, LRRC41, LTBP3, LTBP4, LZIC, LZTS2, MAGI1, MAGI2, MAML2, MAML3, MAN1C1, MAN2A1, MAN2C1, MAOA, MAOB, MAP1S, MAP3K20, MAP3K7, MAPKAPK2, MAPKAPK5, MASP1, MAST2, MAU2, MBD5, MBOAT2, MBP, MDFIC, MDM2, MED28, MED31, MED8, MEGF11, MEIS3, MERTK, METTL26, METTL2B, METTL9, MFAP5, MGAT2, MID1, MIEF1, MIPOL1, MIS18BP1, MLX, MLXIPL, MMAA, MMADHC, MMRN2, MOB3B, MORN4, MRPL12, MRPL17, MRPL30, MRPL34, MRPL36, MRPL39, MRPL4, MRPL44, MRPL9, MRPS15, MRPS17, MRPS18C, MRPS34, MRTFB, MSI2, MSL3, MSRB2, MSRB3, MTERF4, MTLN, MTMR9, MTOR, MTUS1, MUTYH, MYEF2, MYL12B, MYLK4, MYO3A, N4BP1, N4BP2L2, NAA16, NAA25, NAA50, NADK, NAIF1, NALCN, NBN, NBPF3, NBR1, NCBP2AS2, NCOR2, NDE1, NDRG3, NDUFA10, NDUFA12, NDUFA8, NDUFAF4, NDUFB1, NDUFB4, NDUFB8, NDUFV2, NDUFV3, NECTIN2, NECTIN4, NEDD1, NEDD9, NEK7, NETO1, NEU1, NFE2L1, NID1, NIPA2, NIPBL, NKAPD1, NKIRAS2, NKTR, NLGN2, NLGN4Y, NNT, NOL6, NOL7, NPAS3, NPEPL1, NPR2, NPY5R, NR0B1, NRDC, NRP1, NRP2, NRXN1, NSMCE3, NSMF, NSUN6, NTMT1, NUDCD3, NUDT12, NUDT14, NUMA1, NUP153, NUP155, OBSL1, OCLN, OFD1, OGG1, OLFM1, ORC5, OSGIN2, OTULIN, OXLD1, P3H1, PAAF1, PABPC4L, PACC1, PADI2, PAG1, PAN3, PANK2, PARD3B, PAWR, PAXBP1, PBRM1, PBX2, PCCA, PCDH7, PCDHGA4, PCGF2, PCNX1, PCSK6, PCYT1A, PCYT2, PDE1C, PDE3B, PDE7A, PDHA1, PDK1, PDK2, PDLIM5, PDPR, PEA15, PELO, PER3, PEX13, PEX2, PFKL, PGAM1, PGAM2, PGBD1, PGK1, PGP, PGPEP1, PHEX, PHF20, PHF8, PHIP, PHTF2, PIAS2, PICALM, PIGS, PIK3CA, PIR, PIRT, PLA2G6, PLAGL2, PLCH2, PLCL1, PLCXD1, PLD1, PLEK, PLEKHA6, PLEKHA7, PLK3, PLPP5, PLXDC1, PLXNA2, PMP22, PMS1, PNN, POFUT4, POGZ, POLA1, POLDIP3, POLE4, POLR2B, POLR2C, POLR3B, POLR3G, POMP, POU2F2, PPA2, PPARGC1B, PPDPFL, PPIG, PPP1R12B, PPP1R16B, PPP1R1C, PPP1R7, PPP2CA, PPP2R2A, PPP2R3A, PPP2R5C, PPP3CA, PRDM5, PRDM6, PRDX4, PRELID3B, PREP, PRKCB, PRORP, PROX1, PRPSAP1, PRR12, PRRX1, PRSS23, PRTG, PSMA3, PSMB4, PSMD6, PSME4, PSMG4, PTGES, PTGR3, PTH2R, PTK2, PTPN11, PTPN21, PTPN4, PTRH2, PURA, PVR, PWP1, QKI, RAB14, RAB23, RAB35, RAB3IP, RAB40B, RAB7A, RAD17, RAD51C, RAD52, RALGAPA1, RAN, RANBP9, RAP2A, RAPGEF6, RARRES1, RARRES2, RARS1, RASL12, RASSF9, RBM12B, RBM5, RBM8A, RBMXL1, RDX, REPS1, REV3L, RFX3, RFX4, RGL3, RHBDL1, RHOBTB3, RHOJ, RIMKLB, RIMS1, RIPK1, RIPK2, RIPOR1, RMDN1, RMDN2, RNASE4, RNASEH2B, RNF130, RNF207, RNFT2, RO60, RPE65, RPL35A, RPRM, RPS4X, RPS4Y1, RPS6KA5, RPS6KA6, RPS6KL1, RRAD, RREB1, RSKR, RSL1D1, RTN4, RTN4R, RUFY1, RUFY2, RUVBL2, RWDD2B, RYBP, S100A10, S100PBP, S1PR5, SANBR, SART3, SAV1, SCAF4, SCARB2, SCGB1D2, SDCCAG8, SDHB, SEC11C, SECISBP2, SELENOH, SELPLG, SEMA6A, SENP7, SENP8, SERBP1, SERGEF, SERTAD4, SETD5, SEZ6L, SFRP2, SFTPC, SGO2, SH3BP1, SH3BP2, SH3RF2, SHROOM4, SIK2, SIK3, SIM2, SIRAL2, SIRT5, SLC10A7, SLC12A8, SLC17A1, SLC1A1, SLC1A4, SLC20A2, SLC25A16, SLC25A29, SLC25A37, SLC25A45, SLC25A5, SLC26A7, SLC26A9, SLC28A1, SLC2A11, SLC2A3, SLC33A1, SLC35D1, SLC35D2, SLC38A1, SLC41A2, SLC43A3, SLC44A1, SLC52A3, SLC67A1, SLC8A1, SLC9A5, SLC9C2, SLCO1A2, SLCO3A1, SLIT1, SLK, SLMAP, SMAD2, SMAD3, SMAD5, SMAD6, SMAD9, SMC1A, SMC5, SMC6, SMCR8, SMG7, SNAPC3, SNED1, SNIP1, SNRPB2, SNTG1, SNX22, SNX29, SNX3, SOHLH1, SORD, SORL1, SOS1, SP1, SP140, SPAAR, SPATA13, SPATS2, SPATS2L, SPMIP4, SPON1, SPPL2A, SPPL3, SPRED2, SPRY1, SPX, SRA1, SREBF2, SRGAP1, SRRD, SRSF12, SSB, SSH2, SSX2IP, ST18, ST8SIA3, STAG2, STAR, STIM2, STK17A, STK32B, STXBP3, STXBP4, STYX, STYXL1, SULF2, SUOX, SUPT4H1, SVIP, SYNCRIP, SYNGR1, SYNJ1, SYNM, SYNPO2, SYT11, SYT15, SYTL4, TACC1, TAF1D, TAMM41, TAP2, TBC1D10A, TBC1D5, TCF24, TCP11L2, TDRKH, TERF2, TESK2, TEX14, TF, TFIP11, TGFB2, THADA, TIGAR, TIGD4, TIMP4, TIRAP, TJP2, TM2D1, TM4SF18, TM9SF2, TMCO5A, TMEM100, TMEM115, TMEM132E, TMEM144, TMEM156, TMEM160, TMEM245, TMEM255A, TMEM50B, TMEM63A, TMEM87A, TMSB10, TMTC2, TNC, TNFAIP6, TNK2, TNRC6C, TOB2, TOGARAM2, TOR1A, TOX3, TP53INP1, TPGS1, TPI1, TPM3, TRA2A, TRAPPC10, TRIM3, TRMT2A, TRMT5, TRMT6, TRNT1, TRUB2, TSFM, TSLP, TSPAN17, TTC12, TTC14, TTC28, TTC39B, TTLL5, TTN, TTYH3, TUBB, TUSC2, TXLNG, TYSND1, TYW5, U2AF1, U2SURP, UBA6, UBE2Q1, UBE2R2, UBTD2, UBTF, UBXN7, UNC80, UNKL, UQCRFS1, USP1, USP19, USP32, USP42, USP9Y, UTP11, UTP4, VANGL1, VCAN, VCPIP1, VDAC1, VDAC2, VIM, VPS29, VRK2, VWF, WDR12, WDR27, WDR37, WDR49, WEE1, WWC1, WWTR1, XIAP, XRCC1, XRN2, YAF2, YPEL2, YTHDC1, ZBED1, ZBTB10, ZBTB20, ZBTB5, ZC3H6, ZCCHC7, ZDHHC12, ZDHHC24, ZDHHC3, ZEB2, ZFAND6, ZFC3H1, ZFP36L1, ZFPM1, ZFX, ZFY, ZHX1, ZHX2, ZMAT3, ZMYM3, ZNF180, ZNF277, ZNF280B, ZNF322, ZNF326, ZNF329, ZNF343, ZNF347, ZNF367, ZNF438, ZNF443, ZNF460, ZNF467, ZNF471, ZNF480, ZNF493, ZNF519, ZNF567, ZNF638, ZNF652, ZNF747, ZNF83, ZNF836, ZSCAN31, ZSWIM3
Column: Table_1.xlsx-Table_S29-Table_S29

Paper: PMC11058985 (part 6 of 6)
